Paper: PMC9834160
Gene lists read by software from the paper's tables and supplementary files (Rummagene). Names were converted to human gene symbols, whatever the organism studied; row order is not kept.

Column: MGG3-11-e2093-s003.xlsx-C_FA_Lt_vs_C_FA-Gene
Caption: are supramolecular collagen fibril organization, collagen fibril organization, extracellular space, and extracellular matrix (Table **S4**)  Table S4  Click here for additional data file
Genes (382): GADD45B SSTR3 ALDH3B1 CCN2 APOE SLC25A6 YIPF2 USP16 MYBPC2 DUSP19 TAMALIN MTERF1 EPS8L1 ZIC1 LTB SAMD11 ACAN INTS7 COL5A1 HILPDA CDC42EP5 ASGR1 BCAR1 MYCN MT-CYB FCHO1 COL14A1 CSMD2 COL9A3 TCAP FERRY3 MSS51 MRPL1 IGLON5 S100P PRRX2 IL2RB SAPCD2 FAM111B OAF TMEM67 CEBPB RRAD LAMA5 HSPH1 GJC2 RTN4RL1 WNT7B ESPN HAPLN3 MZT2B SEMA7A IRS2 LPL IFITM1 RRP15 WDR35 MT-ND2 FGF5 SLC6A4 LOXL2 GFOD1 PNCK ADM RCN3 F10 MAFB ANKRD26 SERTM2 COLEC12 SBK1 SLN SV2C CCN1 ITM2C FNDC1 SYNPR CILP MCM8 GRB7 GIPC3 COL4A2 CDKN2A FOXO6 KAZN ACHE GABRA4 LTBP4 GFRA1 GAS1 HSD17B14 KDF1 ST8SIA2 COL6A2 RAB3IL1 UBALD2 TMSB10 AGRN PPDPF APOC3 NR4A1 ZFP36L2 COL9A1 RDH5 FASTKD1 S1PR5 COL23A1 GALNT17 ARID5A SLC39A4 HMOX1 KCNA5 PADI2 IL34 PTCD2 PIM3 CRYBB1 DAAM2 C17orf107 NICOL1 CPXM2 PCSK1N SMIM5 GLDC SERINC2 OCA2 MAFA FBLN1 TAFA5 LSR SLC6A17 LONRF2 AMN ZNF37A NKD2 AGPAT2 PUS7 COL6A3 LRRC4 LGALS4 FBP1 COL1A1 KDR COL6A1 SH3TC1 CYBA MRC2 SLC2A1 HSPG2 MLXIPL CYP1B1 NHSL3 KLHL23 CHST2 CDHR5 SLC5A1 FOXS1 ACKR3 IL27RA ICAM5 COL26A1 SEMA3F CX3CL1 NPHS1 HMGN5 SERF2 MAF CLIP2 KCNV1 FGFR3 GDF15 OLFM2 PGBD4 REM2 P3H3 EMILIN1 MXD3 KISS1R TMEM200B CCDC63 U2SURP LAMC3 EFHD2 SPNS2 PAPLN SUSD2 STAC2 CSE1L CPAMD8 B3GAT1 WDR86 GPR22 PPP1R3A TPPP3 CRYBB3 BASP1 KCNJ2 NOG SIPA1L3 FXN FRMD3 NOTCH3 SMIM24 HES4 NBL1 LGALS1 RAB4B FANCL ETV1 CDC6 DENND1C PDGFRB CDC42EP2 ITPKA GGT5 COL9A2 B4GALNT4 RFLNA RPAP2 EMID1 FGF23 ASPHD1 MGAT4C CBLC GNB3 IGFBP7 SEZ6L2 TMEM238 BIN1 CFB MDFI TRPM4 CD36 RASSF7 SLC3A2 PDE1A LIF DKK2 SPARCL1 COL22A1 C1R OLFML2B MMP14 WDR76 FZD8 SULF1 TMEM141 RBL1 PTGDS PAPPA2 PHKA1 RAB9B UPK3A TMEM151A CAMSAP3 PGBD1 KIRREL2 ARL4C GLTPD2 DUSP1 GINS4 SFRP2 TMEFF1 S100A6 P2RY14 CEBPA COL4A1 PRSS8 COL8A2 ADRB1 PALM2AKAP2 PITPNM1 PGF MYH14 NTNG2 TNFAIP2 LIX1 CLC TUBB2B PHGR1 LCN15 CLDN3 RAB20 COL11A1 SDCBP2 KISS1 CHRDL1 SEMA3B EFNA3 TINAGL1 VEGFA MYC PLEKHG3 CCDC87 CDKN1C GBP4 DDIT4 PAMR1 CDKN2D GRIN2D FBXO2 MYOCD CHRD SOX8 PRSS22 MELTF ISG20 CLSPN PDLIM2 ICOSLG IER5L TEK TACR2 ZC3H12A GREM1 LBH WDHD1 HS3ST1 NKX3-1 LRRN3 SH2B2 DPEP1 CA9 SIK1 MYCL BRCA1 FBLN7 DUSP2 ELFN1 PDZD4 MT-ATP8 RFC3 FABP1 ITIH5 COL18A1 LYRM7 ERICH4 CAPS ZNF780B CILP2 EPHA7 KLHL4 DMBT1 NOVA2 IGFBP2 MPHOSPH9 SULT1A1 PLA2G2A GRIN3B CYP51A1 GUCY1A1 KCNQ4 SERPINF1 CYP2W1 AQP5 EGFL7 NUP35 COXFA4L2 SSC5D SPINT2 COL15A1 ZNF579 CPAP NKAIN4 HAS2 MYO10 CRB2 AREG TBX18 RAB3A AIF1L RND1 COL16A1 KLF15 SAT1 CYS1 HLTF NAT16 SLC9A3 CEP78 ICAM1 FAM43A

Column: MGG3-11-e2093-s003.xlsx-Corrected_genes-Gene
Caption: are supramolecular collagen fibril organization, collagen fibril organization, extracellular space, and extracellular matrix (Table **S4**)  Table S4  Click here for additional data file
Genes (60): UPK3A SAT1 SEMA3B GDF15 LSR PCSK1N SLC9A3 MYH14 CFB HMOX1 ZC3H12A SAPCD2 DMBT1 DENND1C AGPAT2 FGFR3 ISG20 PAPPA2 ARL4C DPEP1 TBX18 TPPP3 PPP1R3A APOC3 AMN SDCBP2 RDH5 LTB GLTPD2 GPR22 SLC6A4 RND1 CLDN3 PRSS22 PRSS8 ESPN LGALS4 MGAT4C CD36 S100P SLC39A4 MELTF SERINC2 SPNS2 ASPHD1 CYBA CAMSAP3 FZD8 FGF5 EPS8L1 SIPA1L3 HSPG2 CBLC TNFAIP2 GABRA4 RTN4RL1 SPINT2 COL22A1 SULT1A1 AREG

Column: MGG3-11-e2093-s001.xlsx-N_FA_Lt_vs_N_FA-Gene
Caption: 320 were upregulated with lentivirus transduction, and 97 were downregulated (Figure 5c, and Table **S3**)  Table S3  Click here for additional data file
Genes (120): TRPM4 CAMK2N2 BTRC ZFHX2 SMG1 P4HA1 DDIT4 EEF1A2 TAF15 PCSK1N ALDOC LRP3 FIGN ALDOA TMEM130 ENO2 FAT1 NSD1 PGK1 SEMA7A RPL13 KIF26B HPCAL1 FAM171A2 HMGB2 NRN1 LDHA SLC38A1 AGRN DOC2B NXPH4 FABP7 CRYAB METRNL TUBB4B PABPC1 CD81 IMPDH2 PKM CNIH2 NDRG1 IGFBP4 SLFN5 VEGFB SLC2A3 PLD3 GDF15 TMEM59L MYCBP2 ENO1 AGO1 PTPN5 H1-10 PPP2R5B SHANK3 HLA-C SRSF3 SPOCK2 BHLHE40 CCND1 IGFBP2 SPARCL1 CPXM2 ZFHX4 TRRAP C1QTNF4 PPP2R1A PDXP GPI HLA-B VEGFA HK1 PPFIA4 HSPB8 PFKFB3 HCN2 TSPAN7 HERC2 KMT2D UBR4 DST TPI1 SACS FAM162A HK2 ONECUT2 CHPF ITGB8 RNF187 UNC5A CALY MT-ATP6 BNIP3 GRAMD1A ABCA1 JUND TAGLN2 VGF BTBD2 PGAM1 SYNGR3 COXFA4L2 CHRDL1 TRIM28 ILDR2 ZNF664 PLOD1 FUS BIRC6 SNCB ADGRV1 PFKP CHD7 GAPDH UBC NES PDK1 GNAS THSD7A SLC16A3

Column: MGG3-11-e2093-s001.xlsx-Corrected_genes-Gene
Caption: 320 were upregulated with lentivirus transduction, and 97 were downregulated (Figure 5c, and Table **S3**)  Table S3  Click here for additional data file
Genes (48): PKM VEGFA JUND PLOD1 UBR4 AGRN ENO1 HK2 P4HA1 PABPC1 TRPM4 PFKP TUBB4B SLC38A1 LDHA TAGLN2 TPI1 TRRAP HMGB2 RPL13 CD81 NDRG1 H1-10 GPI CHPF HERC2 NSD1 ALDOA SMG1 ONECUT2 BIRC6 SLC16A3 THSD7A KIF26B SPARCL1 BNIP3 ZFHX2 FAM162A GAPDH IGFBP2 ZFHX4 FIGN PLD3 MYCBP2 IMPDH2 BTRC METRNL KMT2D
